Gene lists read by software from the paper's tables and supplementary files (Rummagene). Names were converted to human gene symbols, whatever the organism studied; row order is not kept.

Genes (2113): CACNA1E, GTF2IRD2, STAG1, CORO2B, PNMA6A, FRYL, AKAP7, ANKRD35, EIF2AK1, HLA-B, KCNB2, HMGB2, PTCH1, FGD6, LRRN1, SASH1, MOGS, HOOK2, PDXK, DIS3L2, COL6A6, ZNF736, CDC27, DMC1, WEE1, CHIA, ASS1, STYXL2, RNF148, SENP5, GOLGA6L9, VPS13D, SGCD, ADGRD1, TXNL4B, RAB11FIP5, CIZ1, DLAT, REST, CDH8, ATRX, CD70, BMPR1A, SPSB4, GSTM4, PAX3, C5, YLPM1, CARMIL2, PITX2, ITGB8, KPNA6, EED, PAPPA, BRD7, P2RX7, PEG10, KLC3, TRIM66, TUBB8, PPFIBP2, BPGM, LRRC14, CPLANE1, SERPINB12, KIF13A, RABGAP1, DNAAF10, FSCN3, KIAA0586, MLC1, KLRC2, CHST9, RTTN, KRTAP16-1, NUTM1, ARAF, ZNF692, RAB7A, PLA2G2A, SRP54, ZFPM2, TNIK, NSD1, FCHSD2, STK40, STXBP2, SMARCC2, KRT14, ZNF225, NPAS3, CCSER1, ASXL1, ESRP1, LACRT, ERBB3, GAS2L1, KLF9, ABAT, SNRNP27, C17orf107, SYNM, ABCA2, CATSPERT, PIP4K2A, CDK11B, HTR1B, KLHDC7B, BLTP2, GPR15LG, ETV6, PHKG1, KIF4B, ROCK1, LNPEP, GPKOW, MUSK, DNAH14, PGM2, PIP4K2B, WASL, SHKBP1, INTS6, FRAS1, ZNF208, ASPA, DYRK1A, RGCC, OR2A7, OR8U1, CCN1, NCOR1, EIF4G2, RGL1, PARP4, S100A4, NID2, TPR, CYLD, TMC8, ILK, C6orf163, SQSTM1, ELF4, NKAPL, ZNF711, CELF4, TRAF3, FAM8A1, NFATC2, MARK2, BRINP3, IGF1R, OR4B1, NELL2, TRMT6, TAS2R43, NLRP11, TNS3, DSPP, AGBL4, GOLGA8S, ZNF641, PNPLA8, NFYC, MYF6, SLC22A23, DTNA, TNNI3K, STAT5B, CCDC7, MYO18A, PARP9, P2RX4, MYO3A, VPS8, ZFP90, ANO8, PROSER1, SEC23A, ACTC1, SRPX2, H2BC15, PDSS2, CALCRL, PXN, TP53, UBR1, EVPL, COL4A3, RPL5, TRAF2, HBD, CLEC4G, FGFR1, PRG4, LTB4R2, DLEC1, SEC61A1, ALDH6A1, EME1, VCAM1, OR10R2, GCFC2, GANAB, DNMT3A, TG, TRMT1L, PCDH9, ADAMTS2, AKNAD1, KIRREL2, HCAR2, PRAMEF9, TIPIN, OGDHL, ANKRD12, KLF5, RBM14, VPS16, DDX59, TRPM5, EXOC6, AKAP9, DNER, DSCAML1, ZC3H6, CCDC87, PDS5B, DNAH1, STRAP, MAL2, CNIH4, FAT3, OSTC, EIF4B, FUS, KLF1, ELANE, RLBP1, CGNL1, TEX15, HYDIN, TMEM70, NKTR, ZNF493, EXT2, SMCP, HECTD3, GLIS3, CNST, PCDHA9, YME1L1, NPAT, TMIGD1, FBXO25, LOXHD1, VPS13B, ADGRL4, TMPO, KRT37, KCNJ13, MCTP2, ATP7B, CITED4, PDCD1LG2, OR5H1, TLN1, KAT6A, PCYOX1L, AVPI1, PPP1R1A, ARHGAP44, EYA2, SFPQ, MMP9, PTPRM, AP4E1, ANGPTL8, VPS50, CCNE1, VAV2, ITIH5, DNAH12, AP3B1, GRHL1, PIK3CA, RSBN1, ECHS1, ZNFX1, DNAAF1, AHNAK2, CPB1, CCDC102B, SORD, CREBBP, CUBN, ZNF318, ORC2, ADNP2, ICAM5, P3H2, PCSK5, PIK3C3, SHC2, CFAP61, COL14A1, OR8G5, SSRP1, EPB41, CEP250, GUF1, RBL1, MUC5B, ATF7IP, PTH2R, TMEM187, COL3A1, CDT1, MMP12, MACF1, SYVN1, MAST4, TRIM49C, NBN, OR2L8, NIN, TEC, PPP2R5C, OSMR, ITPR3, HSPA4, IRAG1, TMEM132D, SGSM1, PRPF8, EYS, SLC9A8, TSEN34, LIPH, PORCN, FFAR1, BLTP3A, PIGL, NCKAP5, DUOX1, C1orf167, OR5B3, CDKN1B, RRP1B, DPY19L1, LHX1, GRIP1, CEPT1, PPFIBP1, KIAA0319, SNAP91, ASCC3, SPOCK3, OR52J3, GRAMD1B, MDH1B, MUC22, MOB1A, FLI1, EFCC1, LRP2, ABCC10, ZKSCAN5, WRAP53, CNOT10, WSCD2, SARDH, ZNF805, SCUBE3, HDAC8, TIMM44, PCDHB16, ATRNL1, KRT6B, ICOS, CR1L, TLE6, CPT1C, MUS81, PPP1R9A, ABL2, NT5C2, PAK2, TDRD1, CNTN4, ATP6AP1, HOXD13, SLC27A2, PRAMEF17, GK5, ESRRB, CCDC74B, TSEN54, COL11A2, ASPHD1, SGO1, TLR3, GEN1, TSPAN4, EPM2A, SPC25, NACAD, HPF1, OR10G2, MDM2, UNC50, CNOT6L, MKRN1, GSDME, LEPR, PLEKHA4, DOCK4, ATG12, ZNF717, THBS2, TNRC18, CFAP47, CYP39A1, BCAT1, RPS20, ANAPC13, RPF2, PCDHB9, KCTD3, BRWD1, SLC4A5, CYP4F2, ANHX, PAX4, NCAPG2, ERICH3, KIF5A, HNRNPCL1, SMARCA4, MAP4, CPSF4L, PCDHGA6, FAT2, TESK1, ALDH1L2, PHF3, TEP1, DRC10, NCOR2, CHD4, MYEF2, KCNU1, RNF13, XRN1, BAP1, POU2F1, DLC1, OR2T3, DNM1, OR2L3, VARS2, COL6A5, TNPO2, HOXA7, CPNE8, SOS1, FANCD2, OTC, WDR4, IFT81, PCDHGB1, PER1, KAT2B, CDH18, ALPL, BSND, WDR25, WLS, C2CD2L, TRIOBP, ANKH, RAB6A, CRYBG3, IPO4, NSD3, MUC16, RPL18, USH2A, AGAP6, GSR, SLC25A5, EP300, SLC25A3, HIPK2, TACC2, CA11, IGSF3, INO80C, ARID1B, PRLR, ZNF804A, FLG2, PPP1R3C, ZYG11B, OR6B2, SLC7A9, ACACB, TNFAIP3, PIK3C2B, ASAP1, HSPA9, NANOG, NR2F2, ANLN, EIF2B3, ENDOG, MYOM2, NACA, RGS7, PLIN1, BSN, CRISPLD1, RASGRP4, WDR53, SLC12A9, SLC26A3, MAML2, ADARB1, IQGAP3, MED12L, RPL31, PSME3, HHLA1, CHRNA1, ZNF560, CEP128, ADAMTS10, SLC6A13, CPEB4, TJP1, DNHD1, CLVS2, INVS, GUCY1A2, VWA5B2, LILRB2, RBM39, BID, OSBP2, PLXNC1, ITPRID1, VCF2, BRD10, POFUT4, AK7, CEP192, SPP1, PDZRN4, SKP2, PRRG2, CACNB1, KLHL22, TAF1, HSPA2, DAB2, DROSHA, MYO3B, FAP, HADHB, EDEM3, SLC14A1, FAM3C, OR52K1, MLYCD, OR5AP2, YOD1, WDR1, PRMT2IP, SEC61A2, GHDC, LTN1, PLEKHA7, OR51T1, ARHGAP24, PRKCE, CUL9, ICE1, PARD3, GLUD1, SPOUT1, ZEB1, ZFC3H1, SHPRH, CSMD2, KRAS, PDE8B, RAB32, ADGRB3, ANKZF1, AP1S3, FTHL17, FUT6, SLC4A7, LPIN3, IGSF1, COXFA4L3, CD52, MAP3K2, NDST4, C4BPB, GOLGA8M, RNF145, PTPRD, JAML, SYT4, FBN2, PRAMEF18, CD3D, PPM1L, HNRNPAB, EIF3G, SPACA4, ZC3H14, SLIT3, ZNF285, ISYNA1, ZNF564, TTLL8, BAG1, MGA, OR8S1, CLCN2, DHTKD1, QNG1, DHX9, SREK1, AMPD3, DCBLD2, CSRNP2, GIGYF2, SKAP2, TTLL4, DDB1, DSG3, STARD8, FZD6, IQUB, NAA10, EMC2, PPP1R2, DCBLD1, GLMN, PRTG, GTF2H4, ARHGEF38, PTGFR, TRIM77, SPATS2L, ACSM2B, CPAMD8, LRRIQ1, NOL9, DQX1, LRRTM3, ATP11B, KDM1B, DEPDC5, SPAG9, STX3, PDGFRL, PDE4D, PXK, CRIPTO, IFT80, GSDMD, ADGRV1, DNAH8, NEB, GALT, DYRK4, PKHD1, TRIM51, TBL1XR1, BICD1, ANKRD18B, ZNF676, ANKRD18A, IFIH1, NF1, XRN2, FOXJ2, SPEF2, PCDHGA3, KIAA1549, KRT8, PIKFYVE, LAMC1, RALGPS2, ALMS1, ACOT9, INTS14, HLA-DQA2, FBXL16, OR6N1, MMGT1, CWC15, USP20, GTF2IRD2B, HCAR1, ACTR5, DHX57, FRK, KNL1, DOP1B, MTO1, TIMM10, ADAMTS16, HEATR1, KLHL29, LAMA5, CARMIL1, SGSM3, ADGRE5, ZNF609, POLQ, MOB3C, OBP2B, ZNF814, PTPRQ, ALG9, TFAP2D, SLC17A3, GSN, SALL4, PITPNM1, BTBD1, SKOR2, ST18, KHDRBS2, ABCC9, MAN2B1, RPL38, PAF1, RERE, RPL10, RASA2, MUC12, RECQL4, RFPL3, POLM, SCN7A, SLC7A14, PRB4, KRT18, TPO, DNAH6, CSNK1E, FAM90A23, PCDHB4, MAGEB6, KIR2DL3, ATG2A, MSL3, MSH2, GZMH, CSRP3, LUC7L3, MYCBP2, PTPRS, ZNF268, ERMAP, SORBS1, BIRC6, OR2W3, SORCS1, GPR37, ZNF365, WAPL, FAM234B, DCDC1, ZBTB3, RLF, NANP, LMOD2, WDPCP, CPA1, FASTKD5, IRF4, RPS6KA6, MGAM, NXF1, MISP3, NECTIN3, AMHR2, RAI1, RNF220, BUB1, HAGH, UNG, PAPPA2, NAV3, PJA2, COL4A5, ZNF608, PNKP, TAS2R20, UGT1A6, DHH, UMOD, HDAC5, NBEAL2, PLOD3, CADPS, TANC1, MED12, OR10G4, B2M, MRPL1, SHOC1, BPIFC, SLCO4C1, GRM3, ABTB3, ZNF217, EPHB3, OR5AK2, TACR2, RTF1, CES1, CARD14, GOLGA8F, LILRB1, RELA, SPRY2, PDE1C, LRP1B, HDAC10, MTOR, BPIFB3, ZBTB12, ARSB, COL24A1, GSAP, ITGA11, KDM3B, ZNF425, DDX54, SLC2A2, MYPN, OR6S1, KIF20B, AZIN1, ZNF415, SLC35G4, ADD2, EPPK1, STK38, GCC2, WWP1, MECOM, LRRCC1, WNK2, IRF6, TIMCC, HESX1, COL1A2, RUFY1, ZFP64, JMJD1C, ZNF735, OR52A1, FASN, OSCP1, UBR4, SLX4, ATAD3B, ANK3, TNS1, S100A1, CSMD3, NCOA7, FOXI3, MICAL2, TRAF3IP2, HIC2, NPHP1, PHF14, TAS2R46, ZFHX3, ZAN, NOTCH4, MMRN1, TCF4, PRRC2C, SLC17A1, USP17L7, SI, BTN3A3, MARCHF6, ZGRF1, ZNF277, UNC5C, PRPS2, HSP90B1, TBC1D8, PCDHGA12, WASHC5, PLA2R1, TPP1, SLC19A2, PUM1, CDKN3, ZNF3, TEX26, SLC39A12, EPB41L2, FCGBP, CCDC18, REG1B, PABPC1, DOCK7, ARID1A, PNISR, LACTB, PPIL6, FMN2, LAPTM4A, GK2, RTN1, TRAIP, RHNO1, ZNF655, NPFFR1, TPP2, EFCAB14, FECH, ZFAT, SFMBT1, PPEF2, SCYL3, ARHGEF5, CD6, NFKBIZ, USP13, PIEZO2, GYPB, A4GALT, DNAI7, IRAG2, B4GALT6, CNTNAP3, ZNF652, GPM6A, RNF6, DOCK2, UGT2B11, PFN4, KCNA2, PC, PKD1, ATF2, TPCN2, TMC5, PLCB3, ZNF551, ZP2, BTBD7, NES, GZMK, NOSIP, CACNA1S, ITGA5, FBXW10B, SYT7, MARCHF4, CELA3B, SOX13, TAF3, TLL2, GCLC, RUNX3, SLC25A13, SAMD11, HSD17B4, YEATS2, PCLO, MANBA, H2AC11, MAP1S, NEK8, COL17A1, ZC3HAV1, COX6B2, MPZ, C6, MAK, TESMIN, SLC9A6, TRAPPC8, UROC1, TYW2, TMOD3, BAZ2A, MRGPRX1, ANKAR, BCLAF1, LRTM3, PHIP, PRSS2, GBF1, ADPRS, DNAI4, OR1E1, NLRP5, SMARCC1, NUTM2G, DNAH10, LAMB4, DRC9, CBLN2, ATM, B3GNT4, ZNF184, RAPGEF2, ATP1A1, TGFBR2, SYNRG, IGSF8, PEX14, PEX1, CSPG5, TMEM185B, ZFYVE27, PNPO, PPARGC1A, PDE4DIP, SAV1, PTPN12, EP400, GAL3ST4, CTPS1, SLC22A5, P2RX2, HIP1R, DOT1L, KRTAP1-3, UBE4B, FGFR2, IVL, HAS2, SYNJ2, SOBP, DOCK1, MUC7, ZMYND8, ZNF572, FANCB, ODF2, ALDH7A1, TLR4, SRI, MDN1, GALK2, POLN, CCL3L3, KLF10, ANKRD30B, MNT, DPP8, PCDHGA4, KCNK1, LY75, DISP1, RPS6KB2, POGLUT3, TBC1D31, LRP6, SPTLC3, HACE1, BARX1, ZNG1E, GRB10, TEX10, KIF9, MOB3A, ERBB4, ATP8B3, ALG10, SBF1, SREBF2, CYFIP1, PRX, ARHGEF16, PABPC3, ZNF91, CYP2D6, AUTS2, LGALS1, ZNF461, DDX6, ERVW-1, TBC1D21, GTF3C1, AKAP5, NCOA2, SCUBE2, CACNA1H, PRRC2A, COL11A1, CARD6, SNRPC, TERB1, GRK5, HOXA6, SKA3, NFAT5, FANCI, NBPF12, PDK3, RANBP2, ZNF891, NCSTN, LRP1, SPTB, MMP8, ADAMTS12, PRR14L, ARMC9, AKR1C8, CD2AP, EHMT2, SNAPC5, USP15, NOTCH3, HLA-DRB1, POTEC, MAGI3, CNOT1, ADAMTSL5, PEG3, TBC1D3L, IER5L, SERPINA12, PRMT3, TOP1, GALNT13, CIRBP, AKR7A2, CCDC158, CPD, SYBU, TMEM67, SLAMF1, MATN3, KRT38, BRCA1, KCNH1, EMSY, RPAP1, MAU2, KRTAP10-4, CCT8L2, SLITRK2, PIK3AP1, ATP2B3, PDE6A, KIR2DL4, CXXC1, SMARCA2, TGFBI, UNC13A, GYG1, DCTN1, RELCH, NRCAM, ARAP2, DAXX, VPREB1, FBXW7, RPS12, RASAL2, JARID2, IFNAR2, CLK1, NT5DC3, PLEKHA8, CDH4, TAF1L, BLTP3B, FOXE1, ZFHX4, MAP3K5, PDE1A, PRDM11, PTPRG, HSPA8, ALPK1, DYNLT2B, POPDC2, ELAVL2, LTBP1, UPF1, WDFY3, ICE2, MAP3K19, NAAA, KMT2A, BTK, CTHRC1, CD163L1, DGKI, C10orf67, EMC4, DEK, PROS1, TRPM3, TMCC2, NLN, LTBP2, WWC3, TPSD1, FIGNL1, PCNT, DLX6, EIF3A, OR4M1, NRP1, NEXN, ICAM3, TSSK4, ZEB2, RPE65, KIRREL1, GOLGA8R, TRMT112, GALNTL5, PTP4A1, BTG3, NPRL3, ACOX1, ADCY10, MAPKAPK2, ABCF2, ZNF492, TRPS1, MTSS2, ZKSCAN4, KICS2, CFAP74, KMT5A, COG2, GOLGB1, TRAM1L1, ZBBX, HDAC4, LRP12, GOLGA6L10, DNAJC5G, CRELD1, DDX60L, LRRC43, NOTCH1, CLMN, APEX2, AHNAK, PCDHA6, SNRPB, NFKBIA, VPS36, AGRN, IKBKE, TASOR2, HAUS4, AFF1, IK, CCDC170, SH3YL1, NUTM2E, VWA5A, CERS5, PHLPP2, CRLF2, GTF3C2, TMED3, NLRC5, ALLC, GINM1, ASGR2, OR9G1, KCTD1, MICA, MUC17, JAK3, OGFR, CFAP97, ZNF300, OR13C5, CACHD1, LMBRD1, RNPC3, SEC16A, HERC2, FAM47C, IGFBPL1, MORC3, CDH23, RAB3GAP2, MYBPC1, PDE3B, BMP2K, UIMC1, HTATIP2, TMEM147, SLC5A8, SPTA1, CCDC34, SLC2A13, GRID2, FBXO28, BRWD3, PLEKHG2, CRB1, LAMA1, FLNC, KIF1A, ST7, PRG2, C6orf58, TMEM43, LUZP1, SSU72L3, THBS1, ERC1, ZSCAN29, TENM3, YBEY, PKHD1L1, KRT19, LMO7, CCDC146, EPHA7, RTF2, SFXN4, RASA1, CRYBA4, CCDC183, RPS6KA5, TRAF3IP3, PCNX1, CASQ2, CCDC88A, PLXNA4, SEC31A, MUC21, ZNF816, TBCCD1, DSCAM, ZNF214, XPA, SPMIP9, LRRC66, BHLHE40, SEH1L, RELN, HDHD5, ADAMTS9, TOR1B, ZNF530, BUB1B, ANAPC2, LRRC10, ZPBP, PSG6, POLR2A, PTK2, CEP152, VPS13C, PTPRK, FGG, GRIA3, PHOX2B, CENPF, HNRNPCL2, BTAF1, BBS5, GGA2, KDM6B, GALNT7, SIGLEC12, ACP3, OR8H1, ZNF625, FURIN, CSMD1, SFTPA1, STRC, PER2, STC1, EXOC8, FARSA, PASD1, RCBTB1, LPA, WDR24, A2ML1, NAALADL1, KRTAP4-9, TXK, ABHD17C, PLCG2, CCR7, SPAG17, SEC24B, DLGAP3, ZSWIM5, MARK3, ATP6V0A4, PRIM1, FAM151B, ZMIZ2, DRC1, VEGFD, SPEN, PSTK, PTGDR, SIRPA, CREB5, GPRC5A, NEMF, SLC25A41, SPHKAP, HAX1, TGM1, POU2F3, FAM184B, HRNR, MROH5, ESPL1, LRRC7, EDRF1, CEP57, DMXL2, ANKRD55, PRSS54, SCN1A, GABRE, ASTE1, MRPL49, ARHGAP9, NYAP2, FAM135B, DLGAP2, HNRNPK, NIPBL, CAMSAP1, CLDN14, OPN5, PCDHB2, MPHOSPH9, MIA2, CASP6, HPSE2, RFX5, SVOP, CUTC, BLTP1, MPEG1, MS4A10, FANCG, ISOC2, AP2B1, WDFY4, LRIG1, CKAP2L, NUFIP2, PDGFD, SLC52A3, EZHIP, SNAI2, RALGAPA2, ZNF112, PIGM, DNMT1, DHX36, DCAF8L2, SESN2, SMAD2, ZMYM2, SCAF1, TNP1, NWD2, PROKR2, MYO18B, TAS2R30, MALRD1, ARHGEF17, PLA2G4A, TECRL, WDR47, COL5A2, DMXL1, MMACHC, KIF21A, TRAPPC9, ATXN1, RIPK2, CPSF6, DNAJC22, CYP20A1, CROCC, CCT4, RPGRIP1, ELN, RUNX1, SERPINA10, PGPEP1, SPDYE6, ZNF749, CLCN1, C1D, DUSP8, TSNAXIP1, KLHL11, LYPD6B, CHEK2, RIF1, PCDH15, UBE2F, HTATSF1, GFI1B, RAP2B, SPIRE1, FAT1, APOB, DSC3, HMGB1, CRIPT, MUC3A, OCEL1, ZNF181, ZNF723, FBN1, CSTF2T, MUTYH, EIF3H, PRSS37, NOTCH2, CDH2, ABCC4, MYO5A, KRT25, TBC1D3B, RNF41, GREB1, SYNPO2, GARRE1, UTP14A, C9orf72, CSF2RA, PPFIA2, CFTR, OR2L13, AARS1, ALOXE3, PPP1R15A, SPATA4, GHRHR, COLEC10, NRIP1, ALOX12B, OR52R1, NUP98, CPLX4, APOOL, TINF2, ADAMTS19, KMT2D, ZXDC, HCFC1R1, ASPM, DTX2, WNK1, ZNF17, NFS1, SYNE1, ACTRT2, KIF6, PLA2G1B, RPGRIP1L, NEK11, CHD3, CABIN1, STK11IP, PHC3, USP9Y, CYP2B6, SF3B2, KIAA0825, MBTD1, OSBPL2, B4GAT1, MGST1, EIF6, HTT, STAB1, GBP6, ARL14EP, MAD1L1, TBC1D3E, AURKC, COL4A4, ANKRD20A1, SDHA, RNF103, ANKRD31, VSIG10L, AP5M1, LY9, ABCA7, CALCOCO2, METTL4, PPOX, MED15, ANO5, PDHX, PCNX2, AICDA, ABCB11, ANKRD36B, FOXC1, SNRK, RARG, ZNF266, OR1L4, LYST, ZHX3, KIF15, PLEKHM3, MYCL, ZSCAN9, CBX5, MAP4K3, USF3, CAVIN1, PLD2, XKR4, FCRL4, CLRN3, GOLGA2, SLC24A2, RTN2, TLL1, C11orf71, GPR146, RAET1G, EVC, LIPA, USP7, PRSS48, ARFGAP3, LAMB1, ACVR1C, KLF4, MCM10, ELFN2, ASL, ETFA, NUP214, OR11H12, PROZ, DICER1, ZNF540, BMPER, RPA1, SPTAN1, MAP4K4, SRD5A1, TRIM29, AKAP13, CSPP1, DDX11, PTPRT, MMP19, MYRIP, GNAQ, CYP21A2, TFPT, USP8, DCHS2, NEIL3, RBSN, IGF2R, EID3, MKI67, TEX14, BAZ2B, ENPP3, ZBTB1, SLC27A4, OSBPL10, CENPL, ITPR2, PPP6C, COL7A1, PIP5K1B, NBAS, CCAR1, AGGF1, PRKDC, EBF4, BHLHE23, F13B, ZNF292, UTRN, CSNK2A1, ALPK2, LAMA2, OR10AG1, PIK3CG, ADCY8, PTPRC, MYH7, PHKA2, RGS5, IQGAP1, KREMEN1, NLRP12, NLRP8, TESPA1, RAD50, OR2T12, PCDHGA8, OXR1, EOMES, RAD1, TDRD6, PIBF1, SLCO1C1, CEP44, MEX3D, METTL9, MEMO1, NRF1, RBM45, RC3H1, DCC, CFAP54, TTC4, EGFR, EXOC3, HMCN1, GHR, ANO10, DTHD1, NCOA1, CATSPER1, WDR89, RABL6, KIF23, SACM1L, PDXDC1, MAP6, SUFU, MARS1, ZNF519, DNAH3, TMEM59, CCNB1, LIPT2, ZNF443, GALNT8, NLRP14, ZXDB, SRCAP, SLC28A2, HHLA2, CKMT1A, DAB2IP, RYR2, GAR1, RABGGTB, TRHDE, XKR5, SHARPIN, ZNF622, ALPG, ZNF223, UBE2E1, PRAME, PLAGL1, PERP, CAMSAP2, SKIC2, CTSK, MYBBP1A, ITGA1, ARHGAP6, CDH17, ULK2, LPIN1, LCT, SFRP4, SEMA4A, PCDHGA2, LSM1, KIF2C, HTR3D, ITIH2, PON1, GUCY2C, PRDM5, SEC24C, MYO9A, VIRMA, OR4K1, OR4C5, PAX5, VEGFC, POLK, AMBRA1, TRIP12, KIAA1143, OR4A47, RTL4, ARHGAP10, TAS2R60, DBP, ARMCX1, BMP7, CPNE5, TERB2, GALNT6, CDH22, HNRNPA1, PAQR4, EPN2, CGAS, SF3B1, CDO1, POLR1H, RNF213, SEMA5A, TCOF1, SSTR5, UBXN10, TAP1, CEP164, NOMO1, FIP1L1, OR2A2, CCDC6, DNMT3B, HSP90AA1, TLN2, RBMXL1, SPDYE3, VPS41, IMMT, ZDHHC11B, KANK1, GSTT2B, SLC16A4, FN1, LRRC9, DAP3, TMEM144, IFT70A, HEATR9, PDGFRB, GRPEL2, LBR, DRC12, RNF20, KCNH7, NPAP1, NCAPG, HDC, PAX9, BRCA2, NEFH, DCAF1, TRIM4, SMAD4, CHPF2, NDST2, NXPH1, ZNF24, GLS2, PDPR, OR2M4, USP44, TAS2R19, PCDH11Y, FNDC3B, PLXNB2, CASP8, LMOD1, LTK, SAR1B, RIMS1, CNOT12, DUXB, RPL11, DCP1A, ESYT1, FAM13B, MRPS30, HLTF, RNF10, C12orf57, VWF, DACH2, COG6, PBRM1, PFKL, TJP2, OR8H3, FSIP2, SPTY2D1, TRRAP, PRH2, ZNF675, COA4, COX19, MUC4, GMPPA, HDX, ETF1, SMC1B, ZNF75D, TPST1, SETD1A, AGTPBP1, ACKR1, NCKAP1, KRT75, AFF4, PRPF40B, CRACR2B, SLC39A14, ZNF432, DACT2, DMD, ADAMTSL1, INPP5A, LRRK2, DPH2, WWOX, CACNA1F, SRPRA, RIMOC1, RYR1, TENM4, HCFC2, ECH1, RPTN, KPNA2, TMEM63A, CACUL1, DNAI3, UNC79, MYH9, RELB, TM7SF3, TK2, LRRC8E, SLC16A7, CMAS, HHAT, IFT88, DNAJC13, KCNK5, OR8B3, KRT85, PRDM6, PALS2, PELP1, QRICH2, FANCC, TYW1, OBSCN, IL22, KMT2C, DNAH11, DST, NUCB2, ANK2, VPS52, CARTPT, PLK3, ID2, LDHB, GABRB2, KMT2B, DPM1, LAS1L, HERC1, PCDHA13, DNAH5, DNAJC1, CDH10, MYH8, GLUL, KCNJ14, MRC1, IFT122, TPPP2, UBR5, ERP44, HIVEP1, BHLHE22, NCAM2, BCL2L10, MST1, SAMD3, ABCA1, MTERF3, HLA-A, ANXA4, STARD13, ANKRD36C, NR4A1, ELAVL4, NBEAL1, H1-2, HMGN1, VIL1, MYH10, GDE1, NAPSA, NALF1, HNF4G, KDM6A, HSD3B2, SYNE2, FLG, SMARCAL1, SULF1, GRIN2B, FHAD1, OCA2, ACD, PCDHB5, OR6C74, ZNF263, ANKRD26, MYH15, SRC, CHCHD6, SCARA3, LSAMP, SERPINB6, DTNB, HOXA1, CCDC149, CCDC22, NUB1, SETX, PTEN, RHOBTB3, CATSPERE, THEM5, FOXI1, MS4A7, NSMAF, SPATA6L, SSTR2, RADX, ADORA2B, TGM6, TET1, RPS6KA3, ANO4, SRRM2, CEP126, FBXO11, AGMAT, PIP5K1C, ERCC8, GRIN3B, MVP, ZNF705G, MTG1, GNB4, SMYD2, KLHL2, LILRA2, TENT5B, ZNF700, NRK, TTN, ACSM3, AP2A2, KAT2A, ZCCHC4, MYO19, THOC6, TMF1, NFE2L3, ADGRL2, MTR, SLCO3A1, TSC2, WDR87, DYSF, DMP1, TDRD15, PI4KA, FREM2, APOBEC3G, CUEDC2, IL10RB
Column: 41467_2021_23379_MOESM7_ESM.xlsx-Supplementary_Data_3a-Unnamed_48
Caption: study the genomic landscape of NPC subtypes. A total of 2662 somatic mutations including 2**3**  Supplementary Data 3

Paper: PMC8144567 (part 2 of 5)
